Gene lists read by software from the paper's tables and supplementary files (Rummagene). Names were converted to human gene symbols, whatever the organism studied; row order is not kept.

Genes (78): ADA ADGRG1 ANGPT1 ANGPT2 ARG1 CA9 CCL13 CCL17 CCL19 CCL2 CCL20 CCL23 CCL3 CCL4 CCL7 CCL8 CD244 CD27 CD274 CD28 CD4 CD40 CD40LG CD5 CD70 CD83 CD8A CRTAM CSF1 CX3CL1 CXCL1 CXCL10 CXCL11 CXCL12 CXCL13 CXCL5 CXCL9 DCN EGF FASLG FGF2 GZMA GZMB GZMH HGF HMOX1 ICOSLG IFNB1 IFNG IL10 IL13 IL18 IL2 IL4 IL5 IL6 IL7 KLRD1 LAMP3 MMP12 MMP7 NCR1 NOS3 PDCD1 PDCD1LG2 PGF PTN TEK TNF TNFRSF12A TNFRSF21 TNFRSF4 TNFRSF9 TNFSF10 TNFSF12 TNFSF14 VEGFA VEGFC
Column: mmc4.xlsx-Suppl_Tabel_1-Supplementary_Table_1_Full_list_of_proteins_in_the_Olink_Proseek_Multiplex_Immuno-Oncology_assay
Caption: Multimedia component 4

Genes (82): ADA ADGRG1 ANGPT1 ANGPT2 ARG1 CA9 CCL13 CCL17 CCL19 CCL2 CCL20 CCL23 CCL3 CCL4 CCL7 CCL8 CD244 CD27 CD274 CD28 CD4 CD40 CD40LG CD5 CD70 CD83 CD8A CRTAM CSF1 CX3CL1 CXCL1 CXCL10 CXCL11 CXCL12 CXCL13 CXCL5 CXCL8 CXCL9 DCN EGF FASLG FGF2 GZMA GZMB GZMH HGF HMOX1 ICOSLG IFNG IL10 IL12RB1 IL13 IL15 IL18 IL2 IL33 IL4 IL5 IL6 IL7 KIR3DL1 KLRD1 LAG3 LAMP3 MMP12 MMP7 NCR1 NOS3 PDCD1 PDCD1LG2 PGF PTN TEK TNF TNFRSF12A TNFRSF21 TNFRSF4 TNFRSF9 TNFSF10 TNFSF12 TNFSF14 VEGFA
Column: mmc4.xlsx-Suppl_Tabel_2-Supplementary_Table_2_Full_list_of_proteins_in_the_Olink_Target_96_Immuno-Oncology_assay
Caption: Multimedia component 4

Genes (64): ADA ADGRG1 ANGPT2 CA9 CCL17 CCL19 CCL20 CCL23 CCL3 CCL4 CD244 CD27 CD28 CD4 CD40 CD5 CD70 CD83 CD8A CRTAM CX3CL1 CXCL1 CXCL10 CXCL11 CXCL12 CXCL13 CXCL5 CXCL8 CXCL9 DCN EGF FASLG FGF2 GZMA GZMB GZMH HGF ICOSLG IL10 IL12RB1 IL18 IL2 IL4 IL5 IL6 IL7 KLRD1 LAMP3 MMP12 MMP7 NCR1 NOS3 PDCD1 PGF PTN TEK TNFRSF12A TNFRSF21 TNFRSF4 TNFRSF9 TNFSF10 TNFSF12 TNFSF14 VEGFA
Column: mmc4.xlsx-Suppl_Tabel_3-Unnamed_1
Caption: Multimedia component 4

Genes (64): ADA ADGRG1 ANGPT1 ANGPT2 CA9 CCL17 CCL19 CCL20 CCL23 CCL3 CCL4 CD244 CD27 CD28 CD4 CD40 CD5 CD70 CD83 CD8A CRTAM CX3CL1 CXCL1 CXCL10 CXCL11 CXCL12 CXCL13 CXCL5 CXCL8 CXCL9 DCN EGF FASLG FGF2 GZMA GZMB GZMH HGF ICOSLG IL10 IL12RB1 IL18 IL4 IL5 IL6 IL7 KLRD1 LAMP3 MMP12 MMP7 NCR1 NOS3 PDCD1 PGF PTN TEK TNFRSF12A TNFRSF21 TNFRSF4 TNFRSF9 TNFSF10 TNFSF12 TNFSF14 VEGFA
Column: mmc4.xlsx-Suppl_Tabel_4-Unnamed_1; mmc4.xlsx-Suppl_Tabel_5-Supplementary_Table_5_Proportion_score_and_coefficients_for_each_proteins_in_each_primary_signature_Abreviation_Sig_signature
Caption: Multimedia component 4

Paper: PMC9867981
